Paper: PMC6352355
Gene lists read by software from the paper's tables and supplementary files (Rummagene). Names were converted to human gene symbols, whatever the organism studied; row order is not kept.

Column: 13023_2019_1003_MOESM1_ESM.docx-0-I_Assessing_the_impact_of_differentiation_on_reference_gene_stability; 13023_2019_1003_MOESM1_ESM.docx-1-II_Assessing_the_impact_of_MGS_treatment_on_reference_gene_stability_in_the_early_model_48_hours; 13023_2019_1003_MOESM1_ESM.docx-2-III_Assessing_the_impact_of_MGS_treatment_on_reference_gene_stability_in_the_late_model_5_days
Caption: accordance with the Minimum Information for Publication of Quantitative Real-Time PCR Experiments (MIQE) guidelines [**1**]  Supplementary notes. Table S1. Summary of algorithms used to assess reference gene expression stability in myocytes. (I) untreated myocytes at early and late differentiation time points, (II) early untreated and MG sera (MGS) treated myocytes and (III) late untreated and MGS treated myocytes. Figure S1. Comparison of reference gene expression between the early and late muscle and MG models. Table S2. Statistical analysis of differentially expressed genes: Average Cq values and assessment of data distribution (normality testing) for differentially expressed genes. Figure S2. Additional genes with statistically significant (p<0.05) expression differences between OP-MG and control MG myocytes. (DOCX 436 kb)
Genes (10): ACTB, AP3D1, B2M, CSNK2A2, GUSB, HPRT1, PPIA, RPLP0, TBP, TFRC

Column: 13023_2019_1003_MOESM1_ESM.docx-5-Unnamed_0
Genes (14): ACSL5, AKT2, CANX, CD55, DIPK1A, IL6ST, MAP4K5, PAX3, PPP6R2, SPTLC1, TIMCC, TNFSF13B, UCP3, UGCG
